Paper: PMC13563810
Gene lists read by software from the paper's tables and supplementary files (Rummagene). Names were converted to human gene symbols, whatever the organism studied; row order is not kept.

Column: 13062_2026_866_MOESM3_ESM.xlsx-Table_S1-Table_S1_Detailed_gene_lists_of_each_PCD_pattern
Genes (567): ARRB2 JMY IL1B UBQLN1 IL20RA BCL2L2 TMEM14A SHISA5 RHOT2 UNC5B MLH1 MCL1 GGCT IL2 CUL5 CD14 BCL2A1 KITLG TFPT CD28 ERCC6 CASP8AP2 PIAS4 MELK SIVA1 HRK TRAF2 FGG DEDD ATP5IF1 IFNG TP63 NOX1 ITGA6 FADD MAPK8 CIDEB HNRNPK CX3CR1 CD44 NOS3 ATP2A3 STK4 PTPN2 PRODH EPO P2RX4 DDX47 GCLM TNFRSF25 FGFR3 ANXA6 ATP2A1 BAG5 NDUFA13 SHH INS BIK RTL10 CASP3 GSK3A DAPL1 AVP PMAIP1 ZNF385B SNW1 RFFL HYOU1 E2F1 ARL6IP5 IFI6 MAPK8IP1 AEN HSPA1B SRPX CFLAR DIABLO MAPK7 PRKCA GSTP1 TIMP3 TAF9B FYN TM2D1 PHLDA3 TIMM50 BDNF JAK2 CDIP1 DDX5 BCL2L10 TRIM32 TRAF1 SENP1 PRKCD NLE1 TMBIM6 YWHAE DBH TNFSF10 OPA1 PPM1F NCK1 PDCD6 NGF BCL2L1 LGALS12 BLOC1S2 BMF PTGIS CYLD ITPR1 SIRT1 HIC1 CYP1B1 AGTR2 E2F2 NOC2L ABL1 CD5 BCAP31 TRAF7 TGFB2 KDM1A AR PDPK1 DYRK2 VNN1 TPD52L1 VDAC2 COL2A1 BAD BBC3 SOD1 HIPK2 DAP IFI27L2 NFATC4 TMEM109 FIS1 TP73 NONO CUL4A HMGB2 MSX1 URI1 CXCL12 SNAI2 CD38 TICAM1 SIAH2 LTBR BAX CD70 BCLAF1 YWHAG DDIT3 FNIP2 PSME3 TYROBP SFRP1 BOK TMEM161A PIH1D1 USP47 FBXW7 SEPTIN4 PPP1R15A NANOS3 EP300 STX4 UBE2K GATA1 DNAJA1 CDKN1A SCG2 RPL26 SGMS1 MAPK9 DIDO1 FIGNL1 PDIA3 BAK1 NR4A2 PEA15 MUL1 RB1 DPF2 CASP12 PTTG1IP UBE4B RNF186 BRSK2 RTKN2 SST CUL2 PAWR TNFRSF10B HYAL2 PRDX2 EIF2AK3 MAPK8IP2 TRIB3 ACVR1B QARS1 COA8 USP28 BMP4 DDIAS MMP9 FAIM2 DNAJC10 PARK7 CASP1 SELENOS PRELID1 TPT1 NBN PIK3R1 ZNF205 GABARAP GATA4 GDNF ASAH2 CTTN P4HB TP53 TAF9 NMT1 PELI3 SRC TLR4 GFRAL PTPRC IVNS1ABP TCF7L2 HSPA1A PHIP PTPN1 FAF1 NOL3 IL33 ATM MADD FBH1 PLEKHF1 SCRT2 SIAH1 PARP2 WDR35 PDX1 ACKR3 YWHAB PTH MOAP1 BTK UBB DAPK1 HGF DDIT4 PPIA TLR3 TRAP1 DDX3X ZDHHC3 STYXL1 CCAR2 FAIM PPARD APAF1 SERINC3 RIPK3 BECN1 MAEL AATF RPS27L ERO1A BNIP3 FGFR1 PRKDC BID YBX3 TFDP2 IL12A EYA4 RBCK1 FZD9 CSNK2A1 SLC35F6 TGFB1 CAV1 LY96 CD24 MKNK2 RPS6KB1 FHIT IKBKE TMC8 MPV17L DEDD2 MDM2 ADORA1 ZSWIM2 EYA2 WWOX GZMB MARCHF7 STK25 MAP3K5 PIDD1 LRRK2 CRADD ING5 BMP5 YAP1 LCK PTEN SELENOK BCL2L14 UACA HIP1 TICAM2 BCL2L12 DAP3 HMOX1 RNF41 IL1A ERN1 TNFRSF1A SFRP2 ZNF385A MAGEA3 PLAUR NHERF1 SORT1 CREB3L1 POLB ATF3 PRKN IGF1 POU4F1 IFI27 CHCHD10 ARHGEF2 GPER1 ITGAV INHBA PYCARD ERN2 TP53BP2 KRT18 ACAA2 IL6R AIFM1 TNF HSPB1 CUL1 MNT PPP3CC POU4F2 TNFRSF10A PLAGL2 RRP8 KRT8 SYVN1 CEBPB AKT1 BCL10 BCL2 CRH GSKIP S100A8 PINK1 ERBB3 FXN ARMC10 PSEN1 PPP3R1 ACVR1 RPS7 SCN2A CX3CL1 CASP9 SLC25A5 RNF183 TFDP1 TGFBR1 HDAC1 LGALS3 NACC2 GSDME SFN BRCA2 PERP IL7 ENO1 GRINA BCL3 FAS ATF4 PLSCR3 BNIP3L XBP1 JUN IFNB1 STRADB HTT YWHAQ TNFRSF12A GSK3B CLU TRIM39 PSMD10 RB1CC1 CHEK2 YWHAZ BIRC6 EPHA2 FEM1B MYBBP1A CREB3 PPIF NGFR PAK5 IL19 INHBB PTPMT1 TNFRSF1B GPX1 CASP2 G0S2 CD3E TMEM102 TXNDC12 DCC BDKRB2 ELL3 NUPR1 BCL2L11 IFI16 RPS3 FASLG GHITM HIPK1 CTH ITM2C SGPP1 STK3 CD74 PF4 HIF1A NFE2L2 PDK2 NDUFS3 CCK HINT1 ZC3HC1 SGPL1 HTRA2 MIF HIP1R RET DAB2IP HRAS PDCD5 CRIP1 TNFAIP3 MFF CD27 PML YWHAH FGB RELA EDA2R DAPK2 SERPINE1 STK11 TNFSF12 DELE1 SSTR3 CUL3 DAPK3 CASP5 HERPUD1 DEPTOR GNAI2 RAF1 SP100 PAK2 FAM162A UMOD GNAI3 CIB1 SFPQ ZNF622 TMEM117 ICAM1 CAAP1 P2RX7 RPL11 INCA1 TMBIM1 STK24 MAZ THBS1 PCGF2 BAG3 IFI27L1 NCK2 CASP4 CTNNA1 APPL1 DNM1L BAG6 NOG ITGAM CASP10 SH3RF1 DAXX CSF2 FASTK ING2 FGA SNAI1 EYA3 MSH6 SMAD3 PDCD10 PPP1R13B NKX3-1 AGT MAP2K5 RHOT1 S100A9 BMPR1B NME5 CTSC MSH2 TRIAP1 PARP1 RNF34 TRADD PRKRA PPP2R1B WNT4 TOPORS IL4 MUC1 RIPK1 MLLT11 FGF10 ITPRIP EYA1 TERT BRCA1 RACK1 PPP1CA ZMYND11 PDK1 SOD2 CDKN2D CASP8 CSNK2A2 CHAC1 SKIL ERP29 TNFRSF10C

Column: 13062_2026_866_MOESM3_ESM.xlsx-Table_S1-Unnamed_1
Genes (51): GZMB CASP4 TP63 IL6 CHMP3 HMGB1 NLRP1 PYCARD TNF NOD1 PLCG1 NLRP2 CYCS BAX PRKACA TIRAP GSDMD GSDMA CHMP4B GSDMC ELANE NLRP6 NLRP3 NLRC4 CHMP2B IL18 GSDMB NOD2 IL1A CHMP7 CHMP2A CHMP4C CASP3 PJVK CHMP6 CHMP4A SCAF11 IRF1 CASP9 CASP8 AIM2 GPX4 GSDME TP53 CASP1 CASP6 IL1B BAK1 CASP5 IRF2 NLRP7

Column: 13062_2026_866_MOESM3_ESM.xlsx-Table_S1-Unnamed_2
Genes (87): RPL8 PCBP1 ATP5MC3 NFS1 TFRC ACSL4 GCLM SAT2 AKR1C2 ACSL5 ACSL3 CHAC1 ACSL1 DPP4 AKR1C1 LPCAT3 IREB2 SLC7A11 PGD ACO1 AKR1C3 GOT1 HSBP1 SLC40A1 ZEB1 ACSL6 HMOX1 CS KEAP1 CARS1 CRYAB NCOA4 FANCD2 ALOX15 SLC3A2 FADS2 SAT1 CD44 ALOX12 CBS GPX4 ABCC1 SQLE CYBB VDAC2 ALOX5 SLC39A14 HMGCR VDAC3 ACACA TF GLS2 PEBP1 AIFM2 FTMT GSS ACSF2 PTGS2 MAP1LC3C PCBP2 FTH1 STEAP3 SLC39A8 NFE2L2 FDFT1 SLC11A2 OTUB1 ATG7 PHKG2 GCLC SLC1A5 MAP1LC3B ATG5 G6PD NOX1 PROM2 CP MAP1LC3A CISD1 NQO1 TP53 MT1G HSPB1 EMC2 PRNP BACH1 FTL

Column: 13062_2026_866_MOESM3_ESM.xlsx-Table_S1-Unnamed_3
Genes (365): WASHC1 SUPT5H RUFY4 DDRGK1 LZTS1 MTOR UBQLN1 DCN SCOC ATG2A BECN1 IL10 LAMP3 PLK3 ATG5 ITPR1 LAMTOR1 RHEB RAB3GAP1 NLRP6 FLCN HDAC6 STAT3 FYCO1 MTMR8 USP10 SNRNP70 PTPN22 MAPK3 BNIP3L CAPN1 NCOA4 PIP4K2A ZMPSTE24 VPS35 CPTP KDR RRAGC TRIM14 UFL1 PRKAG2 GPR137 DEPP1 TRIM38 TMEM150B RETREG1 ATP6V0B SESN1 GOLGA2 RNF152 TP53INP1 POLDIP2 STBD1 PLEKHF1 FOXK2 HTR2B SIRT1 FOXO1 FBXW7 MTCL2 ATG101 LEPR SNX6 ATP6V0C WDR81 RNF41 TMEM150C CALCOCO2 MTCL3 MAP1LC3B PIM2 SLC38A9 PRKAB1 PRKAG3 ATP6V1C2 FTH1 GSK3B MTMR9 NUPR1 NEDD4 RIPK2 BMF SNCA ATP6V0A1 SNX32 UBQLN2 RRAGA TSPO HGF AMBRA1 CLEC16A GAPDH GPSM1 ABL1 ELAPOR1 TIGAR FEZ1 PRKN HTRA2 MLST8 AKT1 PRKAA1 USP36 ATP6V1E1 WAC MTDH MID2 LAMP1 MEFV GATA4 USP30 TRIB3 PRKD1 PIK3R2 PARK7 LAMP2 CDC37 ATP6V1G1 WDFY3 MAP3K7 LEP VPS13D ADRA1A SQSTM1 TRIML2 TBC1D14 PIK3CB PHB2 EEF1A1 TSC2 GFAP ATP6V0D2 MTCL1 MCL1 STK11 SCFD1 PRKAA2 VDAC1 HTT HERC1 ATF6 BNIP3 TRIM8 KLHL22 TPCN2 RMC1 WDR6 GPR137B HSPA8 IFNG RASIP1 FOXK1 ZC3H12A ATP6V1A LAMTOR3 PHF23 RAB39B ATP6V0D1 PIP4K2B AUP1 RAB7A SREBF1 VPS26A C9orf72 SESN2 LRSAM1 SNX5 EIF4G2 CISD2 SPTLC2 MET MFSD8 TP53 PRKAG1 TBK1 HIF1A TMEM39A EIF2AK4 CHMP4B SEC22B ORMDL3 PRKAB2 UFM1 STING1 RAB8A SVIP ATG7 KAT5 CAMKK2 RUBCN TRIM27 PIK3CA HUWE1 ADRB2 WDR24 PIK3C2A ATP6V0E1 DEPDC5 ATM MTMR3 ATP6V1G2 RNF5 ATP6V0A2 CASP1 EXOC7 KIF25 DDIT3 ATG13 LACRT KEAP1 SMG1 TAB3 ATP6V1B1 TRIM5 TAB2 RALB TRIM22 GBA1 MAPT TRIM13 FZD5 SREBF2 PRKACA TRIM6 NOD1 EXOC1 IL10RA DNM1L HSP90AA1 CHMP4A MTM1 BCL2 EIF4G1 RB1CC1 LAMTOR2 SPTLC1 LGALS8 CLU KDM4A TMEM39B FBXO7 HSPB1 TP53INP2 TMEM59 NOD2 ATP6V1D TRIM65 USP13 CDK5 UCHL1 ERN1 PSAP TMEM150A FBXL2 DHRSX ZKSCAN3 ATP6V0E2 BAD SH3BP4 SIRT2 WIPI2 ACER2 LARP1 LRRK2 DAP FEZ2 ABL2 GSK3A SMCR8 HMGB1 LAMTOR5 TLK2 RETREG3 OPTN PAFAH1B2 DRAM2 HSPB8 MFN2 GNAI3 BOK TICAM1 DRAM1 DAPK3 VPS26B TRIM21 CSNK2A2 LAMTOR4 PIK3C3 PYCARD UVRAG EPM2A UBA5 HAX1 IFI16 UBQLN4 BCL2L11 FTL TSC1 EXOC8 TRIML1 ATP6V1H ATP6V1B2 TFEB FOXO3 SH3GLB1 KLHL3 KAT8 PIP4K2C WDR41 ROCK1 NPC1 CTSA ATG2B CTTN TBC1D25 NPRL2 CLN3 DAPL1 DAPK2 PJVK SYNPO2 TRIM68 MAPK15 TREM2 TRIM34 ERCC4 ATP6V1C1 CASP3 TEX264 OSBPL7 ATP6V1E2 IKBKG MAP1LC3A MT3 EXOC4 MAPK8 RPTOR RAB3GAP2 USP33 EEF1A2 STUB1 VPS13C TOMM7 MTMR4 CAPNS1 RRAGB DAPK1 PLK2 QSOX1 ATP13A2 ATG14 PINK1 SESN3 MAP1LC3C NRBP2 HMOX1 BAG3 IL4 IRGM CDK5R1 RRAGD ULK1 TPCN1 EP300 UFC1

Column: 13062_2026_866_MOESM3_ESM.xlsx-Table_S1-Unnamed_4
Genes (96): CHMP4B STAT4 CHMP2A RNF31 JAK2 HMGB1 BID RIPK1 SQSTM1 TYK2 FADD BAX TRADD HSP90AA1 STAT3 JAK1 CHMP5 BCL2 SPATA2 CHMP1A USP21 ZBP1 RBCK1 JAK3 ALOX15 CHMP4C PPID TRAF5 IFNGR2 CYLD TNFRSF10B CFLAR STAT5A TRAF2 TNFRSF1A IFNGR1 TNFSF10 IL1B MAPK8 CAMK2B VDAC1 GLUD2 CHMP3 BIRC2 TNFRSF10A TICAM2 CAPN1 IFNAR2 IL33 VPS4A CASP1 RIPK3 EIF2AK2 FASLG CYBB PYCARD CHMP4A FAF1 PPIA TLR4 BIRC3 FTL CHMP2B DNM1L TNFAIP3 CHMP6 PGAM5 MLKL STAT2 CHMP7 STAT6 TRPM7 TICAM1 PARP1 VDAC2 FAS NLRP3 IFNB1 CASP8 IFNG STAT1 GLUD1 AIFM1 SMPD1 FTH1 SHARPIN IRF9 VDAC3 STAT5B XIAP TLR3 IFNAR1 TNF PLA2G4A IL1A CAPN2

Column: 13062_2026_866_MOESM3_ESM.xlsx-Table_S1-Unnamed_5
Genes (19): CDKN2A ATP7A PDHA1 PDHB DLD GCSH NLRP3 LIPT1 LIPT2 MTF1 ATP7B GLS SLC31A1 DLAT LIAS NFE2L2 DLST FDX1 DBT

Column: 13062_2026_866_MOESM3_ESM.xlsx-Table_S1-Unnamed_6
Genes (6): RNF146 HSPA1A MIF OGG1 ADPRS AIFM1

Column: 13062_2026_866_MOESM3_ESM.xlsx-Table_S1-Unnamed_7
Genes (12): BECN1 MYH14 CYBB ATG5 CDC42 UVRAG ATG7 RNF146 CDH1 RHOA CTNNA1 RUBCN

Column: 13062_2026_866_MOESM3_ESM.xlsx-Table_S1-Unnamed_8
Genes (7): MPO SLC8A1 PADI4 CAMP MIA MMP1 ELANE

Column: 13062_2026_866_MOESM3_ESM.xlsx-Table_S1-Unnamed_9
Genes (219): MANBA MAP6 GGA2 FOXF1 CTSD SNX4 GALNS ACP2 AP3M2 IGF2R PSAPL1 KXD1 VAMP8 MYH9 GBA1 PPT2 NAGPA ATP6V0D2 GLA CTSV VPS33B DEF8 NPC2 IL4R GUSB CLN5 UNC13D ATP6V1H ATP6V0A1 PIK3CG GLB1 ACP5 HYAL1 LYN LAT CD84 IL13RA2 ATP6V0A2 CTSE GM2A HGS TMEM106B ENTPD4 LAPTM4A TCIRG1 IDS PSAP CHGA PIP4K2A PDPK1 NPC1 GGA3 AP1S1 CLTB AP3B2 SGSH GNS LAT2 NAGA GALC FTH1 STXBP2 AP3D1 CTSG GCC2 NEDD4 SORL1 PTGDR AP4E1 BORCS5 ATP6V0C CTSA KIT ATP13A2 HEXB CLNK CPLX2 LAMP2 AP3M1 IL13 GNPTAB FGR AP3B1 CTSF ARSA SNAP23 SLC11A1 AP1G1 CTSH BLOC1S1 CLN3 NDEL1 FERRY3 PIP4P1 DNASE2 RAB3A IDUA CTSK LAMTOR1 BLOC1S2 ARSB MILR1 HSPA8 ATP6AP1 HGSNAT PPT1 BTK SNAPIN AP1M2 STXBP1 TSLIG3A IL4 CD68 ARSG M6PR PTGDS LGMN FER PLA2G15 PIK3CD ATP10B MAP1LC3A SLC17A5 CTNS ARL8B RAC2 S100A13 LAPTM4B ARF1 NR4A3 DNASE2B ABCA2 AP1B1 RAB34 MCOLN1 ATP6V0D1 MFSD8 HMOX1 FES VPS33A PLA2G3 AP4S1 NAPSA HEXA NCOA4 PIP4K2B AP3S1 CD164 SPHK2 CD300A GAA SPAG9 BORCS6 HDAC6 SMPD1 LAPTM5 NEU1 GAB2 AP1M1 ATP6V0B AGA HPS6 CTSB SNX16 MAN2B1 FTL TPP1 AP3S2 LAMP3 LRRK2 CLTCL1 RUBCNL CTSL GGA1 NAGLU LGALS9 SQSTM1 BLK RAB7A SLC11A2 LAMP1 SUMF1 PLEKHM2 AP1S2 AP4B1 GNPTG KIF1B CTSS FLCN ZFYVE16 TFEB CBL PIK3C3 SYK SORT1 CLTC MRGPRX2 AP1S3 LIPA VPS4A CD63 ATP6V0A4 ASAH1 SYTL4 PLEKHM1 CTSZ ABCB9 CTSO CTSW CLTA AP4M1 MT3 GATA2 FUCA1 VAMP7 SCARB2 ADGRE2 CTSC CLU

Column: 13062_2026_866_MOESM3_ESM.xlsx-Table_S1-Unnamed_10
Genes (6): IKBKB CHUK IKBKG NFKB1 RELA CA9

Column: 13062_2026_866_MOESM3_ESM.xlsx-Table_S1-Unnamed_12
Genes (23): AGER CSF3 MMP9 PADI4 GSDMD PRKCA PRKCB PRTN3 NOX1 TLR2 PRKCZ HMGB1 MYD88 CXCL1 NOX3 PLA2G7 NOX4 CXCL8 CDK6 TGFB1 ELANE MPO CTSG

Column: 13062_2026_866_MOESM3_ESM.xlsx-Table_S1-Unnamed_13
Genes (34): IL17RA TNF CASP8 BAX IL6 CD8A P2RX7 CD8B CASP1 IFNB1 LY96 PIK3CA NT5E ATG5 IL17A MYD88 IL1R1 IL1B IL10 FOXP3 IFNG EIF2AK3 CD4 HSP90AA1 ENTPD1 NLRP3 HMGB1 PDIA3 IFNGR1 CALR TLR4 CXCR3 PRF1 IFNA1

Column: 13062_2026_866_MOESM3_ESM.xlsx-Table_S1-Unnamed_14
Genes (321): E2F1 ANXA5 BSG IL17A BAG1 HRAS ZNF304 TLN1 PIK3R3 SATB1 MCL1 MTA1 SRC PRP4K GRHL2 CFLAR AR NOTCH3 EPHA2 PHLDA2 TIMP1 HSP90B1 MAPK11 ANGPTL2 MTOR BST2 GLI2 CDH1 PPP2R2A FASN RAC1 LGALS1 HAVCR2 CXCR4 IQGAP1 VEGFA ETV4 CDCP1 ITGAV EGF PPP2R2D PARP1 ITGA6 MMP2 ITGA3 CDKN3 LPAR1 TLR3 VTN BNIP3L YAP1 PDCD4 SPIB IGF1R ARHGEF7 THBS1 SP1 RPS6KB1 MDM2 YWHAZ PIN1 EEF2K CBL CRYAB BAX PBK CALR BID TP53 MNX1 NTRK2 BCAR1 TRAF2 CXCL12 VPS37A TRIM31 CHEK2 FAS HRC CD36 AFP ELK1 GLUD1 ILK RANBP9 PAK1 PLG BRMS1 SERPINA1 FGF2 ABHD4 CASP8 PTHLH RHOA MET SESN2 LAMA3 TNFRSF12A PPP1R13B PTPN1 CASP10 MEGF11 MAPK3 PRDX4 TNFRSF10B CAV1 CEACAM5 MSLN PDGFRB CASP9 MUC1 CDKN2A APOBEC3G PTK2B CDH3 IL1RAP ANGPTL4 LAMC2 PTEN GDF2 SIK1 PYCARD CDKN1A SEMA7A CLDN1 BIRC3 BMP6 SDCBP ITGA8 PIK3CB XIAP PTK6 TCF7L2 CTNNB1 COL4A2 TWIST1 MGAT5 AKT2 CPT1A PRKACA SHC1 EEF1A1 FASLG RBL2 CCND1 CPEB2 ADCY10 SNAI2 CSPG4 MYC TSG101 ITGB1 PIK3R2 PTK2 PDGFB DOCK1 RELA MAPK8 DAPK1 TNFSF10 PPP2R5A CCN2 CCR7 SIRT3 PRKCI ABHD2 ATF4 NQO1 IGF1 MAPK1 BDNF LRP1 KRAS S100A4 NFE2L2 NOX4 CLU CEACAM1 BRAF HGF HMOX1 PIK3CA CD44 PAK2 PLAT COL13A1 PRKCA TGFB1 PPP2CA ANKRD13C SMAD4 CASP3 LTB4R2 RHOB PRKCQ EDIL3 NRAS SESN1 PDK4 CD24 PTPN11 TLE5 HMGA1 IFI27 RB1 PIK3CG STAT3 EPHB6 PIK3R1 BNIP3 LTF ITGA4 BMF CSNK2A1 SKP2 EIF2AK3 ITGA2 SFN MYO5A BCL2 INHBB ERBB2 FN1 EDA2R PTRH2 TLE1 CCDC178 PLAU IL6 CDKN1B EZH2 CDK11B NOTCH1 CEACAM6 DAPK2 SESN3 CEBPB ZBTB7A ELANE CEMIP SLC2A1 SPINK1 ZEB2 NAT1 PAK4 EGFR HIF1A ITGA5 AKT1 KDR HK2 CYCS MAVS HTRA1 RAF1 ABL1 CD151 CCN6 ZNF32 TNFRSF1A BCL2L15 PLAUR NTRK1 SIRPA PPARG PPP2R1A RAD9A TUBB3 CDH2 KDM3A LATS1 MMP11 SIRT1 PAK3 RHOG BAD FADD MMP9 CTTN ITGB4 BRCA2 MAP2K1 BCL2L11 CXCL8 PTGS2 LGALS3 MMP13 KL MYH9 PLK1 CTNND1 BCL2L1 MTDH TPM1 MYBBP1A ROCK1 UBE2C BAK1 KLF12 CDK11A CASP6 RIPK1 LMO3 NTF3 DAP3 AKT3 CD63 SIK2 ITPRIP OLFM3 CEACAM3 STK11 CCN1 ITGB3 SOD2 ZEB1 CCAR2 LAMB3 GLO1 BIRC5 HMCN1

Column: 13062_2026_866_MOESM3_ESM.xlsx-Table_S1-Unnamed_15
Genes (65): XBP1 TAAR9 IGF1R TP53 PLPP2 LPAR1 ADGRG1 CFD NFKB1 CDKN3 SSTR3 USP10 CTDSP2 MAPK1 PRAG1 DSTYK UBE2U RGR MKNK2 NT5C RYR2 MAPK8 CASP3 PDCD6IP CAMK2B LCK EIF2S1 MARK4 MAP2K2 HSPB8 ATP23 DDIT3 RNF181 PPP3CA GPR153 AKT1 ATF6 UQCRC1 CCR4 MAPK14 HSPA5 PI4KB PEBP1 SSTR5 CASP7 ERN1 PRKACG TNFRSF19 HACD2 INSRR MCU CASP9 PHB1 ITPR3 PRKAG3 RYR1 CSF1 MYLK TAAR5 TNK2 CDK4 PDCD5 G6PC2 CASP4 GPR15

Column: 13062_2026_866_MOESM3_ESM.xlsx-Table_S1-Unnamed_16
Genes (7): MET GIT1 MTOR ARF6 CSNK2A1 RAC1 PFKFB3

Column: 13062_2026_866_MOESM3_ESM.xlsx-Table_S1-Unnamed_17
Genes (23): GZMB AURKA LPAR2 PTK2 MTUS2 DIAPH1 AR CTNNA1 KIF2C MTOR CXCL8 RHOA TNFSF10 PCK2 CTTN MRTFA TP53 PIKFYVE MCOLN1 ROCK1 MAP1LC3A EZR FOXO1
